Gene lists read by software from the paper's tables and supplementary files (Rummagene). Names were converted to human gene symbols, whatever the organism studied; row order is not kept.

Genes (5): MUC6 MUC1 KRT7 MUC2 MUC5AC
Column: 1746-1596-5-75.nxml--Positive_cases
Caption: The histological classification[4] indicated that CK**2**  Immunohistochemical Expression by Histological ClassificationCK7CK20MUC1MUC2MUC5ACMUC6

Paper: PMC3003636
